Paper: PMC10912455
Source: Rummagene, which extracts columns of genes from supplementary tables. Genes are given as human symbols even where the study used another organism, and not in the table's order.

Column: main.nxml-Table_III-Gene
Genes (10): ACE, CPN1, F12, HRH1, KLKB1, MASP2, MPO, SERPINC1, SERPING1, XPNPEP2

Column: mmc1.docx-0-Gene
Genes (28): A2M, ACE, AR, BDKRB1, BDKRB2, C1QBP, C1R, C1S, CPM, CPN1, DPP4, ELANE, ESRRA, F11, F12, F13A1, F13B, F2, GPER1, HRH1, HSP90AA1, IL5, KLK1, KLK2, KLK3, KLKB1, KNG1, KRT1

Column: mmc1.docx-0-Gene_1
Genes (27): MASP1, MASP2, MME, MPO, PLAT, PLAU, PLAUR, PLG, PRCP, PROC, SERPINA1, SERPINB2, SERPINC1, SERPINE1, SERPINF1, SERPING1, TAC1, TLR2, TLR4, TLR9, TNF, TPSAB1, TPSD1, TPSG1, XPNPEP1, XPNPEP2, XPNPEP3
